Paper: PMC10031291
Source: Rummagene, which extracts columns of genes from supplementary tables. Genes are given as human symbols even where the study used another organism, and not in the table's order.

Column: ol-25-04-13758.nxml--Gene
Caption: 60°C for 30 sec. The primer sequences for β-actin and CBXs are shown in **Table I**  Primer sequences of CBX family membersβ-actinCBX1CBX2CBX3CBX4CBX6CBX7CBX8
Genes (7): CBX1, CBX2, CBX3, CBX4, CBX6, CBX7, CBX8
